Source: Rummagene, which extracts columns of genes from supplementary tables. Genes are given as human symbols even where the study used another organism, and not in the table's order.

Genes (25): H2AZ2 PTPN11 CACYBP RFC1 STMN1 TXN IL3RA STK24 CALM2 PRKAR2A CKS2 TJP1 PAK2 BAG2 PCMTD2 MAP2K2 SPCS1 DDX5 RAB11A BAG1 LMNA TBCA PLEC RBX1 APAF1
Column: 12918_2017_Article_410.nxml--Protein_name
Caption: dynamics of the proteins at the individual cell level. We used the criteria of [**2**]  Bimodal Proteins, their functional annotation and their correlation to cell fate. Annotation is based on Genecards [http://www.genecards.org/]APAF1BAG1BAG2CACYBPCALM2CKS2IL3RARAB11ARBX1STK24STMN1TXNDDX5MAP2K2RFC1TBCAH2AFVLMNAPAK2PCMTD2PLEC1PRKAR2APTPN11SPCS1TJP1

Paper: PMC5341406
